Gene lists read by software from the paper's tables and supplementary files (Rummagene). Names were converted to human gene symbols, whatever the organism studied; row order is not kept.

Genes (5): IL10 IL18 IL2 IL6 VEGFA
Column: jbm-12-e99010076.nxml-Table_1-Cytokine

Paper: PMC12709513
